Paper: PMC10671572
Gene lists read by software from the paper's tables and supplementary files (Rummagene). Names were converted to human gene symbols, whatever the organism studied; row order is not kept.

Column: ijms-24-16161.nxml--Gene_Family
Caption: and the H2AC group of histones that are involved in the double-stranded DNA repair (**Table 1**)  Differential gene expression of histone encoding genes in cTIL modified relative to wild-type iPSCCore histone Group 4H4C5H4C3H4C2H4C11H4C12Core histone Group 2AH2AC12H2AC17H2AC11H2AC8H2AC13
Genes (10): H4C11, H2AC13, H2AC11, H4C2, H4C5, H4C12, H4C3, H2AC12, H2AC17, H2AC8
